Paper: PMC5606336
Source: Rummagene, which extracts columns of genes from supplementary tables. Genes are given as human symbols even where the study used another organism, and not in the table's order.

Column: v1.xml-Table_1-Protein_genesymbol
Genes (10): IKBKB ASF1A BRD2 BRDT HMGA1 LEF1 TLE5 ETS1 HSPA1A KDM1A
